Paper: PMC5559820
Source: Rummagene, which extracts columns of genes from supplementary tables. Genes are given as human symbols even where the study used another organism, and not in the table's order.

Column: 12859_2017_1779_MOESM1_ESM.xlsx-A4-Gene_Name
Caption: 2,057,977 somatic mutations are downloaded from the TCGA (The Cancer Genome Atlas) data portal [**1**]  It contains 27 supplementary tables, Table A1–27 with the data described in the text. (XLSX 1032 kb)
Genes (178): ABCG1, ACTRT3, ADH5, AFTPH, ALX1, APLP1, ARHGDIB, ARMC9, ARMCX2, ARRB2, ASCC3, ATP11C, AUNIP, BBS9, BCAT1, BCKDHB, BMPR1A, BOD1, BRINP1, BUB1B, C14orf119, CCDC90B, CCL26, CCNA2, CCNB1, CCNG1, CCR1, CD53, CDC123, CDC25A, CDH6, CENPE, CENPH, CENPI, CHEK2, CMBL, CPSF3, CTSH, CTSS, DACT1, DCUN1D5, DDX1, DEPDC1B, DHX15, DIAPH3, DIMT1, DLGAP5, DNMT3B, DPH3, DTD1, EIF2AK4, EIF2B3, ERCC2, FANCB, FBXO22, FGF2, FST, FYB1, FZD2, GBE1, GDF3, GIMAP1, GIMAP5, GIMAP6, GIMAP7, GIMAP8, GNL2, GPR176, GPX8, H4C3, HAS2, HAT1, HAUS1, HAUS6, HDAC2, HDX, HESX1, HLA-DMB, HLA-DPA1, HLA-DQA1, HLA-DRB5, HMGA2, HTR7, IARS1, ICMT, IGF2BP1, IL10RA, INHBE, IPO5, JUNB, KIF11, KIF20A, KIF23, KIF7, KMT2C, LIN28B, MCM10, MCM4, MCM6, MED20, MIS18A, MLLT6, MMADHC, MRPL3, MS4A7, MSH2, MSH6, MTHFD1L, MTHFD2, MTREX, MXI1, MYCN, NDC80, NMNAT2, NPR3, NREP, NUSAP1, ORC1, OSTC, PAICS, PDE4C, PDHB, PECAM1, PFAS, PILRB, PLAA, PLRG1, POGLUT2, POLE2, PRIM1, PTPRC, PUM3, RAB3B, RAD1, RARS1, RARS2, RCSD1, RGCC, RIOK2, ROR1, RPF2, RRAS2, RSAD2, RTRAF, SAMM50, SAT1, SEC11A, SIRAL1, SKP2, SLC24A1, SLC25A3, SMARCC2, SMIM20, SNRPD3, SNX8, SOHLH2, SPDL1, TARDBP, TBC1D16, TBCE, TET1, TEX10, TM2D2, TMEM273, TNFSF10, TRIM24, TRNT1, TRPC4, TSHZ2, UBE2K, UBXN2A, UGGT2, UTP6, XK, XPOT, XRCC5, XXYLT1, ZBTB20

Column: 12859_2017_1779_MOESM1_ESM.xlsx-A5-Gene_Name
Genes (171): ALKBH2, ALKBH3, APEX1, APEX2, APLF, APTX, ATM, ATRIP, BLM, BRCA1, BRCA2, BRIP1, CCNH, CDK7, CETN2, CHEK1, CHEK2, CLK2, CNOT7, DCLRE1A, DCLRE1B, DCLRE1C, DDB1, DDB2, DMC1, DUT, EME1, EME2, ENDOV, ERCC1, ERCC2, ERCC3, ERCC4, ERCC5, ERCC6, ERCC8, EXO1, FAN1, FANCA, FANCB, FANCC, FANCD2, FANCE, FANCF, FANCG, FANCI, FANCL, FANCM, FEN1, GEN1, GTF2H1, GTF2H2, GTF2H3, GTF2H4, GTF2H5, H2AX, HELQ, HLTF, HUS1, INSL6, LIG1, LIG3, LIG4, MAD2L2, MBD4, MDC1, MGMT, MLH1, MLH3, MMS19, MNAT1, MPG, MPLKIP, MRE11, MSH2, MSH3, MSH4, MSH5, MSH6, MUS81, MUTYH, NABP2, NBN, NEIL1, NEIL2, NEIL3, NHEJ1, NTHL1, NUDT1, OGG1, PALB2, PARP1, PARP2, PARP3, PCNA, PER1, PMS1, PMS2, PNKP, POLB, POLD1, POLE, POLG, POLH, POLI, POLK, POLL, POLM, POLN, PRKDC, PRPF19, RAD17, RAD18, RAD23A, RAD23B, RAD50, RAD51, RAD51B, RAD51C, RAD51D, RAD52, RAD54B, RAD54L, RAD9A, RBBP8, RDM1, RECQL, RECQL4, RECQL5, REV1, REV3L, RNF168, RNF4, RNF8, RPA1, RPA2, RPA3, RPA4, RRM2B, SERPINA2, SETMAR, SHPRH, SLX1B, SLX4, SMUG1, SPO11, SPRTN, TDG, TDP1, TDP2, TOPBP1, TP53, TP53BP1, TREX1, TREX2, UBE2A, UBE2B, UBE2N, UBE2V2, UNG, UVSSA, WRN, XAB2, XPA, XPC, XRCC1, XRCC2, XRCC3, XRCC4, XRCC5, XRCC6

Column: 12859_2017_1779_MOESM1_ESM.xlsx-A6-Stem_Cell_Genes_with_Pfam_Candidate_Domains
Genes (11): BRINP1, CCR1, CDH6, ERCC2, HLA-DQA1, HLA-DRB5, PTPRC, RAB3B, ROR1, RRAS2, TRIM24

Column: 12859_2017_1779_MOESM1_ESM.xlsx-A6-Unnamed_2
Genes (11): ADH5, FBXO22, FGF2, HLA-DQA1, HTR7, KMT2C, NPR3, PTPRC, RAB3B, ROR1, TMEM273

Column: 12859_2017_1779_MOESM1_ESM.xlsx-A6-Unnamed_3
Genes (6): CCR1, CDH6, NPR3, NREP, TARDBP, ZBTB20

Column: 12859_2017_1779_MOESM1_ESM.xlsx-A6-Unnamed_4
Genes (9): BBS9, CCR1, HLA-DPA1, HTR7, KMT2C, RAB3B, ROR1, RRAS2, TRPC4

Column: 12859_2017_1779_MOESM1_ESM.xlsx-A6-Unnamed_5
Genes (7): CCR1, CDH6, GIMAP6, HLA-DMB, HTR7, KMT2C, RRAS2

Column: 12859_2017_1779_MOESM1_ESM.xlsx-A6-Unnamed_6
Genes (6): CCR1, GIMAP8, GPR176, HTR7, IGF2BP1, MSH2

Column: 12859_2017_1779_MOESM1_ESM.xlsx-A6-Unnamed_7
Genes (5): BMPR1A, GIMAP7, HTR7, MSH6, TRPC4

Column: 12859_2017_1779_MOESM1_ESM.xlsx-A7-Stem_Cell_Genes_with_CATH_Candidate_Domains
Genes (8): BMPR1A, CCNA2, CHEK2, HLA-DPA1, LIN28B, PDE4C, SKP2, TRNT1

Column: 12859_2017_1779_MOESM1_ESM.xlsx-A7-Unnamed_2
Genes (10): CCNA2, CCNB1, CTSS, DPH3, HLA-DPA1, HLA-DRB5, RAB3B, SKP2, TARDBP, TRIM24

Column: 12859_2017_1779_MOESM1_ESM.xlsx-A7-Unnamed_3
Genes (6): CCNB1, CHEK2, HLA-DRB5, IL10RA, RRAS2, TRIM24

Column: 12859_2017_1779_MOESM1_ESM.xlsx-A7-Unnamed_4
Genes (5): CHEK2, HLA-DPA1, IL10RA, POGLUT2, TRIM24

Column: 12859_2017_1779_MOESM1_ESM.xlsx-A7-Unnamed_5
Genes (6): DNMT3B, HLA-DPA1, HLA-DRB5, POGLUT2, RAB3B, SKP2

Column: 12859_2017_1779_MOESM1_ESM.xlsx-A7-Unnamed_6
Genes (6): HLA-DPA1, HLA-DRB5, IL10RA, PTPRC, RRAS2, SKP2

Column: 12859_2017_1779_MOESM1_ESM.xlsx-A8-DNA_repair_genes_with_CATH_Candidate_Domains
Genes (8): CCNH, CLK2, LIG1, MUTYH, NHEJ1, RPA2, SETMAR, TP53

Column: 12859_2017_1779_MOESM1_ESM.xlsx-A8-Unnamed_2
Genes (7): CDK7, CLK2, OGG1, RPA3, TDG, TP53, WRN

Column: 12859_2017_1779_MOESM1_ESM.xlsx-A8-Unnamed_3
Genes (6): CDK7, CHEK1, CLK2, MGMT, RPA1, UNG

Column: 12859_2017_1779_MOESM1_ESM.xlsx-A8-Unnamed_4
Genes (7): CCNH, CDK7, CHEK1, CHEK2, LIG1, NHEJ1, RAD51

Column: 12859_2017_1779_MOESM1_ESM.xlsx-A8-Unnamed_5
Genes (7): CCNH, CHEK1, CHEK2, CLK2, DMC1, TDG, TP53

Column: 12859_2017_1779_MOESM1_ESM.xlsx-A8-Unnamed_6
Genes (7): CDK7, CHEK2, CLK2, MAD2L2, REV1, TP53, UNG

Column: 12859_2017_1779_MOESM1_ESM.xlsx-A8-Unnamed_7
Genes (5): CDK7, CHEK1, RAD51, TOPBP1, TP53

Column: 12859_2017_1779_MOESM1_ESM.xlsx-A9-DNA_repair_genes_with_Pfam_Candidate_Domains
Genes (8): BRCA2, EME2, FANCA, H2AX, MSH4, PRPF19, TDG, TP53

Column: 12859_2017_1779_MOESM1_ESM.xlsx-A9-Unnamed_2
Genes (8): ERCC2, FANCD2, H2AX, RPA1, SMUG1, SPRTN, TDG, TP53

Column: 12859_2017_1779_MOESM1_ESM.xlsx-A9-Unnamed_3
Genes (7): ERCC2, FANCD2, FANCE, LIG4, MSH3, PARP1, UVSSA

Column: 12859_2017_1779_MOESM1_ESM.xlsx-A20-Pfam_Specific_Proteins
Genes (30): A1CF, A4GALT, AAMDC, AASS, ACAD10, ACAN, ACP1, ACSBG1, AFF1, AFP, AGRN, AHSA1, ALG14, AOX1, APOB, APOBEC1, APOE, ATN1, ATP2C1, ATP6V1G1, AXIN2, BEX1, BRCA2, C11orf52, CFAP77, CIC, FAM153A, GCNA, GPR15LG, REDIC1

Column: 12859_2017_1779_MOESM1_ESM.xlsx-A20-Unnamed_2
Genes (28): AADACL2, ACAD8, ACSBG2, ADAM11, AFF2, AIMP1, AKNA, AKT1S1, ALG10, APC, APOBEC2, ASTL, ATP2C2, ATP6V0E2, ATP6V1G3, BCAN, BEX2, BTNL3, C19orf53, CBFB, CCM2, CLMB, CLPSL1, COX14, COX7B, DICER1, FLCN, PALM2AKAP2

Column: 12859_2017_1779_MOESM1_ESM.xlsx-A20-Unnamed_3
Genes (30): AADACL3, ACAD9, ACSF2, ADAM12, AFF3, AKNAD1, ALB, ALG10B, ATG13, ATP7A, B3GALT4, BEX4, BMP1, C3, C4orf51, CASP10, CCDC180, CCHCR1, CCM2L, COX7B2, CPS1, DMXL1, ECRG4, EGFR, GATA2, GATB, GTF2I, LIG4, MRPL42, ODR4

Column: 12859_2017_1779_MOESM1_ESM.xlsx-A20-Unnamed_4
Genes (30): AADACL4, ACADL, ACSF3, ADAM15, AFF4, APC, ATP7B, AZIN1, B3GALT5, BEX5, C7orf25, C8orf48, CASP8, CAT, CCDC74A, COPB1, CREBBP, DKK4, DMXL2, FGF1, GATA3, HBP1, HIRA, IGF1R, INPP5B, LYLDT1, ODAM, PLN, QKI, RTCB

Column: 12859_2017_1779_MOESM1_ESM.xlsx-A20-Unnamed_5
Genes (30): ACADSB, ACD, ACSL1, ADAM18, AGO1, APOC4, ATP9B, B3GNT6, CAPN3, CD109, CELA3B, CRB1, CSPG5, DGLUCY, DNAJC28, EBNA1BP2, EP300, FGF10, GATAD2A, GLG1, GPD1L, HCFC1R1, HMGB3, INSRR, KIF13A, LRP1, PTCRA, RIPK1, TMEM254, TMIE

Column: 12859_2017_1779_MOESM1_ESM.xlsx-A20-Unnamed_6
Genes (28): ACADVL, ACSL3, ADAD1, ADAM19, AGO2, ASMT, B3GNT8, BIRC6, CARF, CASR, COX16, CRB2, DHDH, ERMARD, FGF11, GATAD2B, GC, HIGD1A, HMGB4, HNF1A, IL10, ISY1, KIF13B, LRP1B, MRGPRE, NFYA, TAF1B, YBEY

Column: 12859_2017_1779_MOESM1_ESM.xlsx-A20-Unnamed_7
Genes (27): ACSL4, ADAM2, ADAR, AGO3, AGR2, ASMTL, BEX3, BTNL3, CCDC60, CPAMD8, CPSF4, CWF19L1, ELANE, FGF12, FLT3LG, GC, HIGD2A, HNF1B, HSD17B4, IL19, KIF1A, MGME1, RERE, SMARCE1, TEX13A, TICAM1, ZPBP

Column: 12859_2017_1779_MOESM1_ESM.xlsx-A20-Unnamed_8
Genes (26): ACSL5, ADAM20, ADARB1, AGO4, AGR3, C16orf90, CSNK2B, CWF19L2, CYB561, EPAS1, FGF13, FOXA1, GJA8, IL20, KDELR3, KIF1B, LAMTOR5, LNP1, MISP, MT-ND4L, RUNX1, SOX3, TCEAL1, TEX13B, TMEM273, ZPBP2

Column: 12859_2017_1779_MOESM1_ESM.xlsx-A20-Unnamed_9
Genes (24): ACSL6, ADAM21, ADARB2, AIM2, ANAPC5, C2orf81, DEDD2, EHF, F10, FGF14, FOXA2, GRM1, IL26, KIAA0408, LAS1L, LENEP, NCOA4, NDUFS5, ODC1, RUNX2, SOX4, SPMAP1, TCEAL2, TKFC

Column: 12859_2017_1779_MOESM1_ESM.xlsx-A20-Unnamed_10
Genes (22): ACSM1, ADAM22, AFMID, ALG5, ASIP, C6orf15, CD163, DLK1, EIF1B, ELF1, FGF17, FHIP2B, GRM2, HELB, LZTFL1, MED8, NDUFB10, NNT, NOP16, RUNX3, SOX6, TCEAL3

Column: 12859_2017_1779_MOESM1_ESM.xlsx-A20-Unnamed_11
Genes (23): ACSM2A, ADAM23, ASH1L, ATG14, CD163L1, COPG1, DHFR, DLL1, ELF2, FGF18, GGT1, GNAQ, GRM3, KRTAP3-1, MLYCD, MT-ND2, NDUFV1, NRXN2, PADI1, SSRP1, TCEAL4, TRPS1, VRTN

Column: 12859_2017_1779_MOESM1_ESM.xlsx-A20-Unnamed_12
Genes (21): ACSM2B, ADAM28, ATP13A2, AZGP1, CD5L, DCPS, DHFR2, DLL3, ELF3, FGF2, GGT5, GRM6, HLA-DQB1, KRTAP3-2, MRGBP, NRXN3, OSTN, PADI2, PGD, TCEAL5, TCF7L2

Column: 12859_2017_1779_MOESM1_ESM.xlsx-A20-Unnamed_13
Genes (21): ACSM3, ADAM29, ATP13A3, B2M, CLTB, DNER, ELF4, ERRFI1, FAM32A, FGF20, GGT7, GRM7, HLA-DRB5, KRTAP3-3, MRPS12, PADI3, PEX14, REXO1, SDC2, TCEAL6, TOX

Column: 12859_2017_1779_MOESM1_ESM.xlsx-A20-Unnamed_14
Genes (21): ACSM4, ADAM30, ATP13A5, CNBP, EGF, ELK1, FAM9A, FGF21, FLYWCH1, GRM8, HP, KATNB1, MUSTN1, NDUFAF7, PADI4, PMAIP1, QTGAL, SDC3, SMG1, TCEAL7, TRMT13

Column: 12859_2017_1779_MOESM1_ESM.xlsx-A20-Unnamed_15
Genes (21): ACSM5, ADAM32, ATP6V1C1, B4GALNT1, CRIM1, EGFL8, ELK4, FAM9C, FGF22, FLYWCH2, JAK2, KATNBL1, LELP1, OSER1, PKM, PPP2R1A, PROK1, SMIM19, SPTY2D1, TCEAL8, UBTFL1

Column: 12859_2017_1779_MOESM1_ESM.xlsx-A20-Unnamed_16
Genes (20): ACSM6, ADAM33, ATP6V1C2, B4GALNT2, CCN2, EPHX2, F10, FANCA, FGF23, GCDH, KLK12, MBD3L3, MEP1A, PSORS1C1, RIPPLY2, RSPO1, SDE2, SPATA20, TCEAL9, TEX15

Column: 12859_2017_1779_MOESM1_ESM.xlsx-A20-Unnamed_17
Genes (19): ACSS1, ADAM7, BAZ1A, BCKDHA, CTU1, ERG, F9, FBXO3, FGF3, GTF3C5, KLK13, NCF4, PGK1, RPL11, RSPO2, SLC10A2, SRP54, SURF6, TOMM7

Column: 12859_2017_1779_MOESM1_ESM.xlsx-A20-Unnamed_18
Genes (18): ACSS2, ADAM8, BBS9, BPI, DLEU7, ETS1, FAT1, FGF4, GYPB, HNF1A, KLK14, NOP10, PGK2, RSPO3, SDHA, SLC10A5, SRPRA, TEP1

Column: 12859_2017_1779_MOESM1_ESM.xlsx-A20-Unnamed_19
Genes (18): ACSS3, ADAM9, BDNF, BPIFA1, DMBT1, ETS2, FAT2, FGF5, HACL1, IGF2, MCUR1, PAG1, POLR2B, SLC10A6, SMARCA1, SNAPIN, TPRN, WASHC1

Column: 12859_2017_1779_MOESM1_ESM.xlsx-A20-Unnamed_20
Genes (17): ADAMDEC1, ADD1, BIK, BPIFA2, ETV1, FBLN7, FBXO22, FGF6, HLA-C, IVD, MST1, MTCL2, PAGR1, SLC9A2, SMARCA5, SPIDR, UFD1

Column: 12859_2017_1779_MOESM1_ESM.xlsx-A20-Unnamed_21
Genes (16): ADAMTS1, ADD2, BPIFA3, C12orf42, ETV2, FGF7, GGN, HABP2, HLA-DMA, LAMTOR3, OVCH1, RFPL1, SLC9A4, SPRTN, SWI5, VRK3

Column: 12859_2017_1779_MOESM1_ESM.xlsx-A20-Unnamed_22
Genes (15): ADAMTS10, ADD3, BPIFB1, ETV3L, FGF9, GPRIN2, HGFAC, HLA-DQA2, MGA, PCARE, POLRMT, RFPL3, TAS1R1, TMEM259, TP53

Column: 12859_2017_1779_MOESM1_ESM.xlsx-A20-Unnamed_23
Genes (15): ADAMTS12, ADH1A, BPIFB2, CFAP299, ETV4, GNAS, GTF3C1, HLA-DRA, JAG1, NACA2, RPL11, THAP12, TLL1, TRAPPC13, VN1R1

Column: 12859_2017_1779_MOESM1_ESM.xlsx-A20-Unnamed_24
Genes (14): ADAMTS13, ADH1B, BPIFB3, CFAP206, ETV6, HACL2, HHIPL1, LARP1, LTBP2, NDUFS7, PRSS1, RYR3, TLL2, VN1R2

Column: 12859_2017_1779_MOESM1_ESM.xlsx-A20-Unnamed_25
Genes (14): ADAMTS14, ADH5, BPIFB4, ETV7, IGFBP4, LARP4B, LYRM2, MEP1A, PRPF19, PRSS27, RBIS, SF3B3, VN1R4, XDH

Column: 12859_2017_1779_MOESM1_ESM.xlsx-A20-Unnamed_26
Genes (13): ADAMTS15, ADH6, BPIFB6, DNAAF19, EYA2, LARP7, LOXL2, LYRM4, MFGE8, PRSS3, SF3B5, SMARCB1, VN1R5

Column: 12859_2017_1779_MOESM1_ESM.xlsx-A20-Unnamed_27
Genes (13): ADAMTS16, ANTXR1, BPIFC, EYA3, LOXL3, MAP2, MCEE, NDNF, POLR1G, PRSS53, SGK1, SPATA6, YARS1

Column: 12859_2017_1779_MOESM1_ESM.xlsx-A20-Unnamed_28
Genes (12): ADAMTS17, APIP, CD3G, EYA4, INSYN1, LRP11, MDK, MPZ, NOTCH1, PTK6, SNX4, SPATA6L

Column: 12859_2017_1779_MOESM1_ESM.xlsx-A20-Unnamed_29
Genes (12): ADAMTS18, ASH1L, CD4, CIMIP1, FLI1, MEFV, MSH2, NAT10, NOTCH2, PTPN11, SS18, TCP11L1

Column: 12859_2017_1779_MOESM1_ESM.xlsx-A20-Unnamed_30
Genes (11): ADAMTS19, ATG2A, CD1A, COMP, GABPA, MEN1, MSH3, OSCP1, RHPN2, SS18L1, TMEM216

Column: 12859_2017_1779_MOESM1_ESM.xlsx-A20-Unnamed_31
Genes (12): ADAMTS2, BAHD1, CD1B, CPLX1, HELZ, MSH4, MSR1, NOTCH3, PHF20L1, RPS3A, TERT, TRIM4

Column: 12859_2017_1779_MOESM1_ESM.xlsx-A20-Unnamed_32
Genes (12): ADAMTS20, BRD1, CD1C, CPLX2, KDM6A, MSH6, MTDH, NOTCH4, PKN2, SHF, TRIM62, TUBA1B

Column: 12859_2017_1779_MOESM1_ESM.xlsx-A20-Unnamed_33
Genes (12): ADAMTS3, BRD2, CD1D, CPLX3, MALSU1, NDUFB11, NEIL1, PEA15, PKN3, SHISA2, TRIM7, TUBA1C

Column: 12859_2017_1779_MOESM1_ESM.xlsx-A20-Unnamed_34
Genes (12): ADAMTS4, BRD7, CD1E, CPLX4, MBNL2, OPLAH, PMF1, PRIMA1, PTN, SHISA4, TRIML1, TUBA3D

Column: 12859_2017_1779_MOESM1_ESM.xlsx-A20-Unnamed_35
Genes (11): ADAMTS5, BRD8, CETP, DAB2IP, MBNL3, POLDIP2, PTGS2, RFPL1, SOCS5, TMA16, TUBA4A

Column: 12859_2017_1779_MOESM1_ESM.xlsx-A20-Unnamed_36
Genes (10): ADAMTS6, BRDT, CHST1, DAXX, METTL14, RHPN2, RNF39, SELE, SPCS1, TUBB

Column: 12859_2017_1779_MOESM1_ESM.xlsx-A20-Unnamed_37
Genes (10): ADAMTS7, BRPF3, CHST15, DBP, METTL3, RPAIN, SLIT1, SPATA9, TCAP, TUBB1

Column: 12859_2017_1779_MOESM1_ESM.xlsx-A20-Unnamed_38
Genes (10): ADAMTS8, BRWD1, CHST2, DDX5, METTL4, SLIT2, SPIN2A, SSC5D, TMEM223, TUBB2A

Column: 12859_2017_1779_MOESM1_ESM.xlsx-A20-Unnamed_39
Genes (10): ADAMTS9, BRWD3, CHST3, DGCR8, MKRN1, SLIT3, SPIN2B, TMPRSS5, TRIM11, TUBB4A

Column: 12859_2017_1779_MOESM1_ESM.xlsx-A20-Unnamed_40
Genes (10): ADGRD1, C15orf40, CHST4, DHX9, MKRN2, SNED1, SPIN3, TPSAB1, TRIM27, TUBB8

Column: 12859_2017_1779_MOESM1_ESM.xlsx-A20-Unnamed_41
Genes (10): ADGRV1, CAPN15, CHST5, DUOX1, MTFP1, SPIN4, SVEP1, TPSB2, TRIM58, TUBE1

Column: 12859_2017_1779_MOESM1_ESM.xlsx-A20-Unnamed_42
Genes (10): AEBP1, CCDC97, CHST6, EME2, NSMCE1, SYCP3, TPSD1, TRIM60, TUBG1, VCAN

Column: 12859_2017_1779_MOESM1_ESM.xlsx-A20-Unnamed_43
Genes (9): ASGR1, CCS, CHST7, ERCC4, NTAQ1, PPP1R10, TRAPPC5, TRIM72, TXNDC12

Column: 12859_2017_1779_MOESM1_ESM.xlsx-A20-Unnamed_44
Genes (8): ASGR2, CHI3L1, CTNNA1, ESRP1, PRR3, TRIML1, TSGA13, VPS11

Column: 12859_2017_1779_MOESM1_ESM.xlsx-A20-Unnamed_45
Genes (6): ATRN, CHI3L2, CTNNA2, ESRP2, PSPH, UVSSA

Column: 12859_2017_1779_MOESM1_ESM.xlsx-A20-Unnamed_46
Genes (6): ATRNL1, CCN5, CHIA, CTNNA3, EXT1, RC3H1

Column: 12859_2017_1779_MOESM1_ESM.xlsx-A20-Unnamed_47
Genes (6): BCAN, CHID1, CTNNAL1, EXT2, SERF2, ZCCHC14

Column: 12859_2017_1779_MOESM1_ESM.xlsx-A20-Unnamed_48
Genes (5): BTBD9, CHIT1, DCT, EXTL1, SLU7

Column: 12859_2017_1779_MOESM1_ESM.xlsx-A20-Unnamed_49
Genes (5): C4orf50, CLASRP, DHTKD1, FANCM, SMCO1

Column: 12859_2017_1779_MOESM1_ESM.xlsx-A20-Unnamed_50
Genes (5): CD207, CTSB, DPM1, FAR2, SPI1

Column: 12859_2017_1779_MOESM1_ESM.xlsx-A20-Unnamed_51
Genes (5): CD209, DCTN2, EHMT1, GADD45GIP1, SPIC

Column: 12859_2017_1779_MOESM1_ESM.xlsx-A20-Unnamed_52
Genes (5): CD248, DGUOK, EHMT2, GRSF1, STAG1

Column: 12859_2017_1779_MOESM1_ESM.xlsx-A20-Unnamed_53
Genes (5): CD302, EZH1, HCRT, STAG2, UTP25

Column: 12859_2017_1779_MOESM1_ESM.xlsx-A20-Unnamed_54
Genes (5): CD44, DIP2A, EZH2, HMMR, U2AF1

Column: 12859_2017_1779_MOESM1_ESM.xlsx-A20-Unnamed_55
Genes (5): CD69, DIP2B, HNRNPF, TAFA1, UNK

Column: 12859_2017_1779_MOESM1_ESM.xlsx-A20-Unnamed_56
Genes (5): CD72, DIP2C, IFNAR1, TAFA2, UTY

Column: 12859_2017_1779_MOESM1_ESM.xlsx-A20-Unnamed_57
Genes (5): CD93, DKC1, IFNGR2, TAFA3, ZC3H3

Column: 12859_2017_1779_MOESM1_ESM.xlsx-A20-Unnamed_58
Genes (5): CHODL, DPP3, IFT46, TAFA4, ZC3H4

Column: 12859_2017_1779_MOESM1_ESM.xlsx-A20-Unnamed_59
Genes (5): CLCA1, ETV1, IGF2BP1, TAFA5, ZC3H7B

Column: 12859_2017_1779_MOESM1_ESM.xlsx-A20-Unnamed_60
Genes (5): CLCA2, ETV4, FCGRT, IK, ZFP36

Column: 12859_2017_1779_MOESM1_ESM.xlsx-A20-Unnamed_61
Genes (5): CLCA4, FAM151A, FMO1, IL10RB, ZFP36L1

Column: 12859_2017_1779_MOESM1_ESM.xlsx-A20-Unnamed_62
Genes (5): CLEC10A, FANCE, FMO2, IL20RA, ZFP36L2

Column: 12859_2017_1779_MOESM1_ESM.xlsx-A20-Unnamed_63
Genes (5): CLEC11A, FASTKD5, FMO3, IL22RA1, ZMAT5

Column: 12859_2017_1779_MOESM1_ESM.xlsx-A20-Unnamed_64
Genes (5): CLEC12A, FMO4, FUS, ITPR2, ZNF706
